Paper: PMC13784525
Gene lists read by software from the paper's tables and supplementary files (Rummagene). Names were converted to human gene symbols, whatever the organism studied; row order is not kept.

Column: SupplementaryMaterial.pdf-10-ABCB10
Genes (45): ABCF1 ACTN4 ADCY9 ADH1B ADO AGBL5 AGL AGO2 AKAP1 ALCAM ALDH3A2 ALDH6A1 ANG ANXA11 AP1M1 APP ARF4 ARHGAP1 ARHGAP21 ATG10 ATL3 ATP5MG ATP6V1C1 B3GALNT1 BARD1 BBS7 BCCIP BCL2L13 BCL2L2 BLCAP BLOC1S4 BMI1 BMPR2 BRI3BP BRIX1 BTG2 C19orf12 C8orf33 CADPS2 CALM1 CALU CFAP68 IFTAP MTRFR POPDC1

Column: SupplementaryMaterial.pdf-10-CAMLG
Genes (47): CAPN2 CAPZA2 CBS CBX6 CBX7 CCDC6 CCND2 CDC42EP4 CDK19 CERT1 CHAMP1 CHPT1 CHSY3 CKAP4 CLEC2D CLSTN1 CNOT8 COBLL1 COL8A1 COPS7A CREBRF CRLS1 CRTAP CSDC2 CSE1L CXCL5 CYB5A DAD1 DBT DCTN6 DDR2 DDX50 DEGS1 DEK DHCR24 DIMT1 DIS3L DNAJC10 DUSP2 DUSP23 EFNB2 EHD1 EIF2S1 ELOVL6 EMC1 ENAH EPDR1

Column: SupplementaryMaterial.pdf-10-ERH
Genes (47): ERRFI1 FADS1 FAHD1 FAM89A FBLN5 FGF2 FGFRL1 FHIP2A FICD FKBP1A FKBP5 FOXD1 FOXJ2 FOXO3 FXR1 FYCO1 G3BP2 GFOD1 GLDN GLG1 GLS GNB5 GPC4 HABP4 HADH HBEGF HES6 HEYL HIBADH HMGB1 HMGN4 HNRNPU HOXA10 HOXC4 HPS6 HSPA2 ICMT ID1 ID2 IGFBP5 ILF3 ITGA1 ITGB1 KAT6A KCNMB1 PRXL2A TIMCC

Column: SupplementaryMaterial.pdf-10-KEAP1
Genes (47): KHDRBS3 KIF1B KLHL9 KPNA4 KPNB1 LAMA5 LAMC1 LAMTOR5 LANCL1 LAPTM4A LARP1B LCLAT1 LEPROT LIMS2 LLPH LRIG1 LRPAP1 LRRFIP1 LSM3 MAN2B2 MANF MAP1LC3B MAP2K1 MAP2K2 MARCHF6 MBNL1 MBTD1 MCAM MCM3 MDC1 MIS12 MKNK2 MOAP1 MOB4 MRPL13 MRPS16 MSH6 MSRB2 MTDH MTHFD2 MTMR9 MTSS1 MXRA7 MYADM MYLK MYO1D NAA20

Column: SupplementaryMaterial.pdf-10-NACC2
Genes (47): COXFA4 NARF NARS1 NAV1 NBPF10 NCK2 NCOA3 NDUFA7 NDUFS5 NELL2 NFIA NFIB NFIC NOA1 NPTN NR1H2 NR2F6 OSBPL2 OSBPL8 PAK1IP1 PAPSS2 PARM1 PASK PCDH7 PCYOX1 PDCD10 PDGFC PDLIM3 PEBP1 PFKP PHIP PIGM PIK3R1 PLAAT3 PLEKHA1 PLEKHB2 PLRG1 PLS3 PMEPA1 POGK POLR3A POLR3F PPARG PPM1L PPP1CB PPP1R2 TENT4B

Column: SupplementaryMaterial.pdf-10-PRDX1
Genes (47): CAVIN1 PRNP PRPS2 PRSS23 PSMD6 PTBP2 PTGIS PTPRE PTS PUM1 PURA PURB QDPR QSOX1 RAB10 RAB11FIP2 RAB11FIP3 RAB11FIP5 RAB23 RAB27A RAB34 RAB3GAP1 RAB5C RAB8B RABGAP1 RAD21 RAF1 RBM17 RBMS3 RCAN2 RECQL RHOBTB3 RHOC RIC8B RNASE4 RNASEH1 RNF115 RNF38 ROCK2 ROR1 RPL23A RPS15A RPS3A RPS6KB1 RSPRY1 RSU1 RWDD1

Column: SupplementaryMaterial.pdf-10-RYK
Genes (46): ELOC SAMD4B SAP30 SCARB2 SCMH1 SCRG1 SERBP1 SERF1B SERINC1 SIGMAR1 SIK1 SLC35E3 SLC38A2 SLC39A1 SLITRK4 SMUG1 SNAPIN SNTB1 SOD2 SOWAHC SPCS1 SPCS2 SPIB SSPN STAM STARD8 STAU1 STK3 STYX SUZ12 SYNJ2BP SYNM TAOK1 TBL1X TCEA3 TDG TES TFPI TGFBR2 TGM2 TIMM10 TJAP1 TM9SF3 TMCO1 TMED2 TMEM106B

Column: SupplementaryMaterial.pdf-10-TMEM106C
Genes (42): CDC50A TMEM43 TMEM47 TMEM97 TNPO1 TOR1AIP1 TPGS2 TRAF5 TRIB3 TRIM2 TRIOBP TRMT112 TRPC1 TSKU TSPYL1 TTLL12 UBE2V2 UBE3C UBL3 UCHL3 UGGT1 ULK1 USP14 VCAM1 VPS26A VPS35 WASL WFS1 XPR1 YY1 ZBTB16 ZCCHC14 ZFHX3 ZFYVE21 ZHX3 ZMYND11 ZNF275 ZNF532 ZNF689 ZNF770 ZNHIT3 ZSWIM1

Column: SupplementaryMaterial.pdf-11-DEG
Genes (12): ADH1B APP ARF4 CBS COBLL1 DDR2 FADS1 FGF2 FKBP1A FKBP5 MAP2K1 MAP2K2

Column: SupplementaryMaterial.pdf-11-DEG_1
Genes (14): MAP2K2 NR1H2 PDGFC PPARG PSMD6 RAB8B RAF1 SIGMAR1 SIK1 TGFBR2 TGM2 TRPC1 ZBTB16 ZFHX3
